Gene lists read by software from the paper's tables and supplementary files (Rummagene). Names were converted to human gene symbols, whatever the organism studied; row order is not kept.

Genes (10): F7, F8, F2, F11, F5, ATP5PF, F3, F9, F12, F10
Column: main.nxml--No
Caption: members and their children. The general information of the key participants is shown in **Table 1**  Demographic characteristic of key participants (n = 14)F1F2F3F4F5F6F7F8F9F10F11F12F13F14

Paper: PMC6722465
